Gene lists read by software from the paper's tables and supplementary files (Rummagene). Names were converted to human gene symbols, whatever the organism studied; row order is not kept.

Genes (2019): ATXN3L, NCKAP1L, GRID2IP, PPP1CC, TRAPPC2, RALA, SYNGR3, VANGL2, DDX21, MYO10, SLC1A1, BRCA2, PARK7, DOCK2, GCN1, AKAP6, CYP4V2, CCL22, PSEN2, SMAD2, NPR2, HLA-DRB5, ATF1, ATP2B4, ADAMTS8, ATOH8, CLSTN1, SRSF5, CBX5, IRAK3, INPP5D, PSME4, TGFBRAP1, SYK, GABRB1, HYDIN, EIF2AK2, TBP, TPK1, CASQ1, CETP, HMBS, RNF149, IL26, OFD1, HNRNPM, PRPF19, CRH, FOS, BDNF, GRM4, POLR2G, MMP16, DEFB105A, HRG, DUSP12, RBM14, NUP62, CASP8AP2, ETFA, PTPN2, BMP2, AMBRA1, NUP62CL, RILPL1, RNF175, PIK3R4, SFXN1, YTHDC1, CTH, CATSPERB, CAMK2G, HCRT, CALCA, MRE11, PSMD5, XBP1, ATP6V0A1, CHST3, NR2F2, NDUFB8, ADCY10, SUV39H1, INTS12, JUP, CAMK2B, CYP2C18, TXLNA, SCYL2, LYN, TMED10, ANK2, MTRR, HDAC1, STOM, PNOC, EIF4A3, SAMD4A, PPARA, P3H1, CD36, ERRFI1, GNAT2, KCNMB2, TSC2, NUBP1, NBR1, MAP1B, MED24, ZFPM2, ENDOG, GNG12, RAB6A, PALS1, TGFB1, ABCC6, CCL4, BCAN, P2RX3, AJUBA, TBC1D19, IMPA1, CCL2, ACTN2, PSMD9, OR51F2, SPG11, CBS, CEP85L, H2AB3, STX11, UCP2, DAB2, FRZB, RPS6KA1, CYP4F11, KCNC2, AICDA, KCNQ1, FGF22, SORL1, DSEL, CLOCK, CRYL1, KRTAP12-3, PRKG1, SFTPA1, CCND1, PPP3CA, DCXR, SHANK1, DHX15, CXCL8, HAND1, ARPC1A, CASP3, ATP6V0D2, BBS1, TLR7, ATOH1, PRKCG, KCNG4, TAL1, MRPL58, LHB, CTNS, BLOC1S6, PFAS, SPTLC1, RAB38, CHST4, BIRC5, PKDCC, NF2, SLC6A12, CSF2RA, SCAMP5, INHBB, CENPN, CLN5, H3-5, PHKA1, EPO, GATA1, TRIM39, TUBB1, ID1, OTOF, SNRPG, PPARD, RRP8, NPHP1, SGCB, DCX, PSMD1, S100A9, STRA8, SOS2, ARHGAP5, IP6K2, ITSN1, LDLR, HIPK3, SRI, MMACHC, SMPDL3A, HMGA1, TFRC, UBR3, SLC24A4, SOX9, SERPINE2, MUC7, ENOSF1, SOCS5, RERG, PRKCZ, ATP1B1, ARSJ, ALOX5, RAN, BAAT, HNRNPD, HYAL2, ARK2C, GLYCTK, NMNAT2, TICAM1, ACVR1C, H3C7, SKP1, CLN3, SYF2, AKR1B10, BBS7, WNT3, CHD6, CCL17, RIGI, SULT2B1, STXBP4, NCOA2, FTMT, DDIT3, DNMT3A, SCN5A, BMAL1, OXT, KCNK2, SLC10A3, PTGES, P2RX5, ATP5MC1, HLA-A, SLCO2B1, S100A16, PGAM5, FGF19, PAK3, CYP27B1, PSMB2, FGFR2, GAS2L2, SLC4A2, CASP7, CHST6, SNAI3, FBP1, ELANE, DDB2, NOVA1, PGLYRP4, AXL, FBXL4, HSP90AA1, ATP6V1B2, PLEKHF1, MORF4L2, PLA2G12A, MAP2K4, LEAP2, IL12B, ADNP, XCL2, PRKN, PECAM1, PDCD6, OMA1, FCER1A, ACAA2, NR0B1, LEP, PRF1, PDE2A, HSBP1, DENND5B, IFNA10, PDE8A, TMEM59, TP53, PCDHGA3, CEBPA, FUCA1, PLA2G4A, ING4, MTO1, PKN2, DOT1L, NF1, NR4A2, NDUFS2, GALM, CASP8, ASB2, TDP1, GABBR2, ATP6V0E2, EHMT2, TEK, CYCS, FEZF2, SMARCA1, KDM6B, CTCF, RPL12, KDM5A, TIAM1, CDK2, PTPN22, WFDC6, WDR45B, EEF1A1, ABCC3, VPS37A, CD28, MYO1F, LZTS1, GSK3B, SEMA3E, NEK2, CPA3, CD34, PTX3, SNAPIN, TBXT, AMN, CXCL9, KMT2A, CERS1, PKD2, SIRT1, TSC22D3, NDC80, TOMM20, FBXO2, AKAP5, TUBGCP2, KATNAL1, SSX2IP, SOD3, SOAT2, IFNA5, APOBEC3A, NLE1, SCO2, RXFP2, PLK1, MARVELD2, MDM4, MYH6, MAGEL2, RPS19, COASY, MAX, DMRT1, SHH, GALR2, BCL2L1, SIRT2, DNAJC19, ARF1, HLA-DRA, MLH1, CDKN1A, CHRNA3, PPP1R2C, SLIT2, DNASE1L2, TBX3, BLNK, PLA2G4B, LRRC8A, COL1A2, RTN4R, MDM2, TRPV4, MAN2A1, CSRP3, TNFRSF14, AGT, PDHB, TET2, FGF9, FCN1, DEFB103B, MAPK6, CTTN, TNIK, HEY2, MEGF8, SCD, ADCY5, PPP2CA, PITPNB, TYK2, ELF2, PMAIP1, SLITRK6, MRPL49, SPRR1A, PNPLA7, MARCKS, THBS4, CDC42, PKN1, JOSD2, WNT4, RNF4, CD247, DBH, RAB10, KLF6, YAP1, OR2T10, MYH3, PSMD14, H4C13, TRIM36, FBXL19, CA9, TXNDC2, RIPK3, BIN3, TMEM67, CD276, RAF1, BCR, ATM, BABAM2, CDK5RAP2, RALBP1, SPC25, RAB5B, RAB9B, WWOX, REEP4, CCN2, CSNK1G3, MRPL41, NODAL, HIPK2, KIF14, CD80, PRDM2, MED15, MAP2K6, RFNG, COPRS, CFLAR, MED4, SDC4, TJP2, SPG7, HOXB5, HERPUD2, LAMP2, PPP6R1, LRRTM3, KCNH1, CLCNKA, NPPC, NAA11, VMA21, LAMB4, MEFV, ITGB3BP, CASP9, FUT3, HRH2, TMEM127, KLK13, FAM13B, MAPKAP1, USH1C, LIN28A, MAPK11, KCNE3, DAB2IP, YWHAZ, MAL, DLL1, UQCC2, SHC1, VPS11, NTSR1, SFRP2, SMO, IFNG, VIM, GNAO1, SLC17A7, IL9, ATP7B, TMEM106B, NUB1, LPIN2, EXO1, MRPS31, CCR2, SLC9A7, EIF2AK4, DAD1, RAB5C, CCNH, MMP27, PIP5K1C, KCND2, RICTOR, NPLOC4, KCNK3, BMPR1B, NRP2, ZIC3, RBMS1, IFT25, DMBT1, ACTN3, GALK2, CCNA2, FBLN5, PPP1R12A, MYC, PRKAR1A, MTM1, MLYCD, MBD4, C1QA, CIB1, INKA1, PGLYRP2, KIF25, CFAP74, TCF7L2, PRR5L, BAX, ALAS2, PARP10, NRG1, SHROOM4, ECM1, WASL, FOXH1, PCNA, KCNJ2, NFYA, TUBA1A, CSPG5, FJX1, HPS4, HDAC2, LDHA, STING1, CXCL16, VPS41, KIF3C, MBD3L3, RPL37A, EP300, TYRP1, KCNH3, SLC15A3, NMUR1, F8, CLTC, RAPGEF4, OAS1, PODXL, ATP10B, SCNN1D, PDPK1, GRM7, HAAO, ACER2, MAP6, JARID2, TRAF1, SMOC1, RTN4, ABCA1, SLC36A2, SLC7A10, ERGIC2, FGF12, RB1, HIP1R, OR52B6, PIK3R2, EXOSC4, SLC6A9, ATP2B2, DLG4, SLC38A6, PSMD12, SEH1L, DDR2, UBC, TLR4, RAB35, ERP27, VASP, NME9, FOXC2, HAVCR2, CYC1, INPP5F, SLC9A1, SELENOP, BBS2, RGMA, AKR1B1, LMTK2, TGFBR1, RETREG3, CRIP1, RGP1, LEFTY2, MYL9, IL2, CRAT, CCNE1, IFT27, PSMA6, SLC47A1, CCDC14, CD93, KMT2E, DMD, OPN1MW2, TGFBR2, ANLN, RAB8A, GLG1, SGO2, BAG3, PTH, GEN1, POU5F1, MEF2C, DEDD, EXOSC5, ORC2, PYCR2, SETD1A, BTBD9, TMC1, ATP6V0B, ADRB2, FGD1, KCNJ12, ERCC1, BUB3, ATP1A2, STAT6, PLCB4, ATP8A2, SKIC8, PSEN1, SH3GLB1, CDHR5, MYH7, IGLL5, NDUFA8, IL6, H3C2, CHMP2A, H4C16, PTPRZ1, PF4, CACNA1D, CPSF3, ADM2, NCAPD2, RPL27, TXN, H4C2, SLC26A5, IL12RB1, CDK5RAP3, CREBBP, NHLH2, MBNL1, PENK, LAMTOR2, PTPRN2, ATG3, EIF2B5, MALSU1, MIOS, TAC1, ERLEC1, HMGB2, GNAT1, PAX7, HDAC3, FANCD2, EGR3, ACE2, G6PD, MOCS1, GRM2, UIMC1, CCR1, AUP1, COMP, SUPT16H, MYO1D, PIK3R1, NUDT19, MYSM1, AREG, TLE2, PNMT, ZFYVE16, THBS1, POLR2L, P2RX7, FUZ, MRPS5, CLIC4, FAS, RAC1, GTF2A1, ANKRD13D, NCBP1, NDP, IFT20, ZRANB3, STX3, ABCG5, EPHA2, PCM1, ARHGEF11, P2RX1, EDNRB, SEMA6C, PPP1R9A, OR2A4, RPL37, NCOA1, HRAS, PDK3, AKT1, TK2, TAS2R16, GAS2L1, B4GALT5, PIK3CD, APEX1, NEURL1, ITPR3, TTLL3, IL23R, EDN2, AGPAT3, DVL3, WDR77, ANAPC4, HCLS1, COL9A3, OPRL1, TBR1, HM13, WAS, POU3F2, AIFM1, EDNRA, AP3B1, CYP2D6, AAAS, SDCBP, MAP3K7, ADCY1, CYTH1, NDUFA2, ACKR3, CX3CL1, FARP1, CACNG2, RCC1, AKR1C3, CDKL2, NDFIP1, KITLG, ADAM9, CACNA1G, CACNG7, SMCP, PTGS1, CCNC, ENDOD1, TCP10L, TBC1D13, ATP6AP2, CYLD, ADRB1, AARSD1, DHODH, KIF11, CCNJL, UBA52, COX7A1, SLAIN2, ITPKC, ELK4, TMEM259, AREL1, SLC38A9, CENPE, APOC1, NLGN2, SALL4, SLC25A37, B4GALNT3, NCR3, SH2D2A, WNT1, NUP42, RORA, DNA2, AFMID, GEMIN4, BCL3, OR4X2, GPX1, COPG1, SFRP4, CCL5, UCN, ACTA2, B4GALT6, CLIC5, PLA2G4F, BMP5, ZNF211, MAP2K1, VDR, CHRNA9, NUMB, MAP2K3, NRTN, NOS1, PSMD4, SEC61B, CPS1, SLC1A4, SMDT1, SLC2A10, DPCD, CDC42SE1, IKBKB, COMMD1, CXCL6, GPD2, ANGPTL3, SLC7A11, RPH3A, SRC, C1R, CAPRIN2, KIR2DL3, CARTPT, ACOX2, TSSK2, PSMB3, AVP, CSNK2A1, WBP11, WDR1, CDC50A, FECH, MAU2, KLHL5, PDZD7, CA7, TEAD3, RDH8, EXOSC9, DCN, ATG10, CIDEB, OR4N5, TBX20, CACNA1B, GNA12, PIBF1, AGXT, HOXB6, GOT1L1, TFDP1, EPHX2, JAK3, AURKA, NAIP, ALKBH1, EPHA3, BCAS3, GLRX3, DAB1, DYNC1I1, INTS3, TUBB4B, DDB1, AARS1, KCNC3, B4GALT4, UPF3B, TGIF1, IL13RA2, H2BC9, MMP9, PIK3CG, H3C15, GAK, KAT2B, RPS3, HNRNPF, GLUD1, DOC2A, TNK2, GJA1, GSX1, PDZD4, B3GNT7, RARS1, SCAMP1, IMPACT, EMG1, KRT17, ICAM1, IFNA7, DNM1L, RPL5, H4C14, DDX56, TNKS, ELOVL5, KYAT1, CCL13, KCNC1, WRAP53, SAA2, ROR2, CPE, FKBP4, TOR1A, ARID1A, PLSCR1, GRK4, FOXL2, ORC5, PKP1, CIART, CAV1, MFGE8, RPS26, PCTP, OR52I2, NR1H4, S100A6, PIK3C3, GLRA1, WBP2, INSR, CASK, MALT1, IGF2R, FASLG, GAL, POLR3K, POU2F2, SPAST, SEC13, RPL15, BMP15, HBG2, IFITM2, SIPA1L1, RYR2, ROCK2, LRRC4B, MRPS27, USP14, MRPL20, IFT172, ATP5MC2, NHLRC1, DLL4, CUBN, NFATC2, TFAP2B, GSC, BST2, RGS4, ATP5IF1, CHMP4A, MDFIC, POFUT1, PLCB1, GNAQ, SNRPA, SORBS2, ITGA10, PITPNM1, GNG13, MTA3, FOXA2, WFDC5, CCN1, FOLR2, PLA2G4E, SEMA3A, PRKAA1, GYG1, GAB1, ADIPOQ, UQCRFS1, EPHB1, TAS2R13, IFNA14, FRS2, TRIL, PRKAR2B, MS4A2, VAV3, SCX, ESR1, EPB41L2, SUFU, CTU2, ADRA2A, ENG, CYP2W1, ADH6, B3GNT8, NME8, MBD1, LMAN2L, UBE2U, FGF13, GOLGA2, PDGFB, CYP11A1, PSMA8, HMGB3, TP63, EGFL6, RPLP2, ERBIN, PPP1R1C, UVRAG, PSMD7, GRB2, OR8J3, TRAIP, PTPN1, APOA1, CRYAB, PPP1R36, SOX17, GFPT1, LUC7L3, NDUFA5, FADD, ASB8, UNC45A, CDC40, ARFGAP1, CDK5RAP1, NDUFC1, BUB1B, SLC52A2, INHA, POLR2J, ZNF830, HLA-DQA1, RYR1, KCNH5, SMAGP, MAPK14, CEP57, ATP6V1C1, SYTL5, GTF2F2, FLAD1, RASAL3, RIMS4, PLOD3, SIPA1L3, GPX2, FXYD2, CSNK1D, HOXA7, KIF5B, PRSS3, TDRD5, PAM, ACSL5, EIF2S3, WAC, NFKB1, CRNKL1, HSPA5, SLC27A1, LRP1, SERPINF1, NSG1, AKR1D1, SERPINC1, HTR3C, KANK1, ELF3, TNNI3, CAMK4, IZUMO1R, STATH, DDIAS, SPHK2, PEX26, TLR9, UQCC3, TNFSF4, CORO1A, EXTL2, PAK5, SLC30A8, BACE2, CSF3, OXCT1, TNS1, RPL27A, IRAK1, CACNB2, E2F8, TIRAP, JPH1, CCL18, ADAM17, SPRY2, SIAH1, ABCD1, NEFH, COP1, CALM3, GPI, PSMB9, ADORA2B, TH, PACS2, GCLC, EDN1, TPD52L1, POLR3A, IRS2, CD55, JPH2, GATA2, ABRAXAS2, EPHB2, SRCIN1, COG1, RTCB, PFN2, WEE1, RPL26L1, DCT, TBX19, SLC47A2, TNFRSF11A, KCNJ18, PRPF6, CDC37, THRA, MAP1A, MACF1, MYO9B, LMX1A, LGALS3, GPC3, SLC26A9, WNT7A, CAMK2D, F11R, MAP2K5, YKT6, TAF4, SNRPC, PDE10A, RSPO2, PTPRU, CYBA, KAT2A, ALG8, PRELID1, UGT3A2, ABR, CMTR2, PSMC5, ZP4, SMG1, SLC3A2, USP33, CBX8, CYP17A1, CXCL2, STOML2, CTNNA1, TRPC3, NUP188, PDK2, TAF9, RPA4, TET3, PDGFRB, PSMG2, OR2L8, PER2, CTSA, SDS, SOS1, ITGA2, SIRT6, CPLX2, UGT1A4, C1GALT1C1, TADA1, CCDC47, NUDT5, RPL10A, MRPS35, SYT17, F13A1, HEATR1, MSX2, CECR2, CYP20A1, RNASE9, ACOT8, NSUN4, TGFBR3, SCFD1, MED14, ACSF3, DSP, CASQ2, GDI1, KCNAB1, AP2B1, MYOCD, ACVRL1, JUN, SLC22A5, SEMA4D, CANX, PIK3C2A, PHLDA3, ACSM2B, CSF1R, CUL3, CCAR2, KIF4A, PVR, PITX2, PPP1R15A, METTL2A, FTSJ1, IFNA8, ADAMTS14, HES5, GFI1, NEDD9, MUL1, CCNE2, CDK6, TAF6L, SMAD4, MTIF3, GNG5, PMS2, SCN8A, NDUFA13, AMHR2, MAPK8IP1, KIF15, GANAB, CEMIP, PINK1, CHEK1, GLB1, SLC38A5, IL13RA1, ITGAL, SPIDR, HLA-DRB4, MAP10, HIP1, HFE, ADAMTS7, PCYT1B, ATP5PD, ADCYAP1, YWHAG, NAA10, CCL11, KCNB1, HCAR3, MYPN, SALL2, P2RY1, MYOG, NDUFA3, FAN1, DHTKD1, MTA1, GADD45A, NLRX1, HDAC9, UBE2N, THRAP3, CIITA, RPL38, ARHGEF6, WIPF3, GCA, RAB4A, RPL4, ADAMTS3, ADCY7, ATP5PB, IL10, USE1, MPPE1, ROCK1, MTMR2, MC2R, PLD3, MAGEE1, TRPS1, ABI2, CXCL12, TIA1, PIK3CB, RPS14, GREM1, CLEC4C, NT5C2, HIF1AN, NUGGC, MYO18A, PPP1R9B, NME5, FHL1, ACTC1, MAPK9, EIF2B1, CHMP6, MCHR1, PSENEN, APMAP, VTN, AP2A1, MAD2L1, GABRD, OGDHL, MDH1, PPIA, KRAS, ITGA6, KLHL41, NUCKS1, EPS8, ATP10A, MACROH2A1, SH3GL2, MTSS2, ACP3, JAK1, ADK, NAP1L3, IDI1, SPTBN1, SERPINA12, ACADL, ADAMTS13, RGS19, PIGX, WDR36, PCBP1, IRF6, NUP205, NUP93, PML, PARD3, SMAD3, ST8SIA4, GNPTG, EOMES, CALM1, MSH6, FLNA, ABCB4, WIPI2, BAZ1B, NOD1, SRSF9, SMARCD3, ANXA2, KCNMB3, PRXL2B, AHI1, POR, PRKAG2, ATP6V0A2, CCBE1, RPS13, TCF7, CLVS1, C2CD4A, USH2A, SFTPD, SF3B5, ATP6V1B1, PDX1, TPX2, ERBB2, FFAR1, AURKAIP1, PRKCE, MAOB, SULF1, SIGIRR, TIGAR, KCNC4, GNG2, TAPBP, ATG5, CLEC4M, WNT3A, MLST8, ERI2, POLR2I, KDM5B, NINJ2, SMC2, PTGS2, SPDL1, PALB2, MOAP1, CCKAR, ECE2, CLDN22, SHTN1, RCL1, ARIH2, LILRB1, CARD11, VGF, PDE9A, VCAN, IL4, EIF2AK3, POLR2B, CDK1, PIK3CA, HDC, VPS33B, GALNT4, MAGED1, LIPN, PCSK5, GRHL2, MITF, CD59, SFRP1, CCL19, ZFAND6, CDC42EP5, SLC39A6, NTRK2, C5AR1, NKD2, FRMPD4, WNT9B, ARL2BP, USP2, MYOC, TRIM28, VEGFA, UGT1A9, KATNB1, F2RL1, SRSF10, MAVS, P2RX6, MYBPC1, SF3A2, CDK5R2, PRKAB2, INSL3, TNFSF12, TPCN2, PDCD10, GSTK1, ANK3, TSC1, FKBP1B, IDE, VAMP7, NMU, PRAMEF9, SDF4, PPP1R11, KCNJ16, PLA2G5, KCNJ11, BCL2L11, RDH12, VAV1, FGF6, FKBP1A, CYP2A7, DOC2B, CXCR4, ABCD2, NFKBIB, USO1, EYA2, NRAS, CDK19, RHOQ, AZGP1, PAX6, EGF, GRIN3A, TECR, BFSP1, APTX, ADCYAP1R1, MEOX2, RDX, ACVR2B, GALR3, MAP3K1, RPL39, GTPBP1, PSMB4, CDKN1C, ZNF519, CAPN7, LRRK2, CTSB, RUNDC1, IBSP, OVGP1, SKA2, AGPAT2, TLX3, LPCAT1, RPS27A, TRIM13, GNG11, MIS12, CFL2, UQCRC2, POLE2, MEF2A, RIPPLY2, ETS1, PSMB10, ST6GALNAC6, HLA-E, MYH8, SLC27A4, P2RY2, CLEC18C, TFAP4, CAV2, CRISP1, RAB11FIP5, FGF10, MYMK, SYTL1, PRKACA, SLC45A3, PPP2R5B, DEPDC5, TMEM100, CHTOP, SYT1, ACSS2, EXOSC3, FOLH1, RBM3, SSR1, CD180, ULBP1, RAB18, NOS1AP, DEPDC1B, SNX25, ECE1, TRPM2, FCRL5, CDK11A, PTPRO, PPP1R3B, GUCA1B, LILRB2, PSMD2, MRPL13, KRT19, LAMP3, CRHBP, AANAT, TRAF2, SMAD7, TNNT1, ACTG1, STAT3, GTF2A1L, CALCRL, EVI5L, GRIN1, SLC8A1, SRP54, OTOA, PTPRA, MYH9, STC1, CCL3L3, CLIC2, MAP3K13, PHLDA1, MMD, CHST7, CLN6, PRKCD, DHRS9, STAT2, RAP1B, CUL1, DYNC2LI1, ATP1A1, SLC7A13, CHIA, DLG2, PLAC8, SPRY1, POLR1B, SMPD1, HSD17B10, XCL1, HDAC6, SMARCB1, APOB, H2BC13, PPP3CB, CXXC4, HNRNPA1, ACTR3, TEX14, SYT4, CRTC1, SCN2A, MYH14, GJD3, NSMCE2, TRIM25, MRPL43, NBN, PIGM, PSMC4, PRDM14, YES1, CACNB1, ADGRG2, TP53RK, CNOT7, BCL9L, GTF2B, SLC9C2, FOSL1, INSL5, WNT5A, TERT, SAA1, NANOG, POLD1, LIN7B, NDUFS5, GAPDH, IL20, CDH17, TNF, VIPR2, IFNW1, NRP1, PLCG1, RET, OTC, RASGRP4, CHMP7, NDST1, UQCRH, PSMD6, C4BPA, BTG2, STAB2, BGN, SLAMF6, SRF, LYPLA1, CGA, SLC2A6, PTBP2, NFE2L2, GPAM, MAPKAPK5, SPINK5, H2BC21, CCL24, CHRM3, SWAP70, SLF2, CDK5, MEF2D, RBM8A, LAMC1, SLC13A1, EGLN1, SLC38A11, TACR1, KLRF2, ALKBH3, DBNL, FZD4, LANCL2, CNOT11, ANXA4, CBLC, RPL19, SGK1, DRD1, GABRR2, PGD, AP1G1, ZDHHC13, SALL1, PPBP, CRHR2, MAP3K4, PEDS1-UBE2V1, RACK1, CDC34, MYLK2, APC2, TNFRSF10A, PTEN, DPM1, CTSS, PIK3R5, NOTCH1, RGCC, NKX2-2, DDN, GABRG1, GATA3, BMP7, GPER1, PSMA5, PEX7, CORIN, STX6, OSBPL8, ADH5, ACKR1, UBB, HMBOX1, G3BP2, ABCB11, STAT1, GLRB, DKK1, EGFR, AGPS, JUND, EFEMP1, CLTRN, HEXB, REV1, RAB34, POLE, FMOD, WDFY1, BNIP3L, LIN37, MBL2, HAP1, APOE, NTN1, ITGA3, PDE1A, ISL1, RAC3, SRSF6, SLC17A8, DDX28, RCAN2, SRSF3, OGDH, FCER1G, APRT, PRDM6, ACSF2, GALK1, EIF5, NLRP2B, AMOT, H2BC17, ARID5B, STAB1, KRT1, PKD1, GLA, FABP1, EML1, ATP6V1D, OPN1MW, SPI1, DMC1, ATP2C1, VWC2, RFX2, GNAI3, ARPC2, EDEM1, AP1M1, SLC6A6, TXNDC8, TEKT1, MRPL55, RPL11, FGFR1, IFT122, LRTM1, CTNNB1, METTL18, IRF4, ANXA3, ENO3, ANXA1, ALDH1L1, FGF8, ATF2, RAB15, SNF8, IKBKE, PANK3, ELL, RCAN3, ITCH, IL23A, MTERF1, POT1, CFI, SNCA, FGFRL1, IDH3G, TRPA1, PRKD1, OR7G3, MAD1L1, CDC42EP4, BICD1, PPARGC1A, OR5H6, BCL2, SUMO1, ADA, KLKB1, HMGB1, EIF4G3, FBXO32, TRIM37, PHB2, HMGA2, PGK2, ST13, MYO5B, CAT, CITED2, PLD1, SARM1, LPIN3, MAN2B2, PPP2R5C, H3C6, PTK2, GABRB3, AR, MAPK3, PRKAR2A, OPRK1, CD63, NUP210, STIMATE, SPTB, PDXP, LEF1, PTTG2, BDKRB1, CCM2L, PSMB6, CACNA1A, FBXO17, ELP3, NUP133, GPLD1, GNA11, CDO1, POLR2K, MB, CHPF, PPP1CA, PAXIP1, CTSV, NPY2R, CDKN2C, HOMER1, SLC16A1, HNRNPK, TTK, EED, UBE2C, POTEE, PPIB, PSMC2, RBP4, ACSM1, NPNT, BBC3, TGFB3, ELOA2, CLCA2, ZNF675, HOXB13, ARG1, E2F2, NTF3, NCK2, ENPP2, HYOU1, KCNA5, RPSA, TACR2, SLFN14, SLAMF1, AQP1, AMELX, PSMA1, GNB1, DSCAM, SNTB2, HOXA3, ARRB2, PROKR1, PPP2R5A, HOXA2, HMGCS1, KCNIP2, C2CD2L, MAP4K2, IFT74, BLOC1S1, PPM1K, SNTA1, F2R, PDE4C, IGF1, ILDR2, HIRA, NEDD4, TNNT2, G6PC1, CNGB1, FLT4, H3C13, STOX1, FGF18, DRD2, CAMK1D, PID1, FMO1, HTT, SLC7A8, NCAM1, TIMM50, NUP85, HLA-DRB3, CALM2
Column: pone.0200003.s006.txt--ALDOB

Genes (2023): ST13, RBAK, LMX1A, PPP3CA, DQX1, GNMT, B9D1, CD59, ASIC5, AGT, PIK3R2, RYR2, MRPS15, NEIL1, ACE, SSC4D, PTPRA, NME8, GIPC1, SLCO4A1, SEZ6L, CD86, SPPL3, NHERF1, INSR, ISCA2, KCNG2, DCHS1, BTBD3, MID1, RRS1, C6, CEP152, PTGIS, KCNQ3, UPF3A, PODNL1, CD40LG, XBP1, GABRD, TPPP3, RNF133, MYOCD, PGK2, CASQ1, RS1, DDAH1, VIL1, SPINK1, C1QTNF12, NBL1, SGCD, TMED10, SF3A2, CENPK, SMG6, CAPRIN2, GNB2, SRL, UGT2A1, ZBTB40, GNB5, IFT25, PGAM4, SLC26A6, AFM, MSH2, KCNA2, NDUFA9, MR1, NHERF2, PLCZ1, UBE2D1, KLF4, ACER2, LNPEP, FBXW7, DAG1, LRAT, KPNA4, MTCL2, PCYOX1, PSMD10, WDR24, MYH9, SH3KBP1, DAB2IP, WWP1, BCOR, ST6GALNAC3, GRIK5, DEPDC1B, CLCN7, FOS, ADGRB3, GALNT6, EDNRB, PIWIL4, NTRK3, OSBPL8, CRK, SV2A, ADH7, PINX1, PSMA3, AGBL4, TGOLN2, DPH6, NEDD4, STX6, BLMH, DGAT2, CD27, TOP6BL, CTPS1, CAMK1, BMP7, RPE65, CCL5, KANSL3, AGTR1, WIPF2, INO80, NLGN3, SHANK1, CETP, CXCL8, CDS2, EFNA1, LGALS12, PRKCA, MYF6, YWHAB, ADAMTS16, H4C14, DRD1, CCDC124, LTA, PSMC3, SOD1, MAF, PSMC6, NLGN2, MEF2A, BMP4, STIL, BLOC1S1, BIRC7, ABTB1, PDGFD, CCL17, GNAS, PRKAR2A, PDGFRA, LIF, SCN3A, S1PR4, IKBKB, RPL5, RAN, CSNK1A1, CHST4, GDI1, PHB2, RGS19, SFRP1, PLN, TBX3, CA3, ZNF207, CSF2, MAPKAPK5, CANX, CPLX1, GNAQ, COL1A1, RHOA, UQCRFS1, BRAF, INPP5F, MDH1, COX17, ZBTB1, HMGB1, MTX1, DHX34, STEAP3, TRIM27, NFE2L1, ARHGEF17, MRPS16, AKAP9, EGF, ABL2, CNOT3, DEFB106B, PTK2, CRY1, AGMO, GDF5, ELK1, ARNT, CYP17A1, MDFI, ADAM9, SLC16A8, PML, ITGA4, ALG12, PSMA2, PFKP, INPP5J, ZP4, WIZ, F2RL1, ATF1, PCDHGA9, PIK3R4, ATP6V0C, ATP12A, FGG, PLCL2, SLC9C1, ERI1, RPA2, PSMB8, TIMM50, EXTL3, PRDM13, CACNA2D2, TACR1, SKIL, TGFBR1, MED25, ID1, MCHR1, EID3, SOD3, LHPP, TRADD, SP3, MMP17, CCL26, VCAM1, SCN4B, SLC9A4, CROCC, CCR8, ZNF610, C1QTNF9, CASP8, WNT4, LAMA5, IFNA14, PDHA2, CTNNA1, NDUFV2, JCHAIN, SLC26A7, CLU, ERGIC2, B4GALT5, CYP11B1, AP2S1, RAB3B, KIF3C, EFHC1, TPSAB1, NRP2, PCSK6, SLC9A9, TSPY3, SYT7, ARPC5, POLR2C, UBE2T, MYBBP1A, EIF2AK4, TNNI3, SLC34A3, APOE, PCYT2, COL15A1, PLCG2, LACRT, SGPP1, NPNT, TULP3, DLC1, SAMSN1, AMBRA1, EMD, NEIL2, SLC17A3, HLA-DPB1, STAT5B, EPB41L5, ZIM3, MMP13, SLC9A7, GRB2, PRKACA, MRPS18B, KCNE2, SLC32A1, DNAAF10, CLEC7A, TLL1, SYNCRIP, CSNK2A2, JADE1, TIMP1, PSMB3, DRAXIN, ST3GAL2, TAOK3, GPAT2, BAX, KCNH1, WASF2, KISS1R, CTSG, ADAMTS1, MYO10, BMP6, GAD1, COL6A1, RPL30, BAMBI, MAP6D1, ITGB5, SLC20A2, SNRPD1, LRRN4, VASH2, KPNB1, TIMELESS, WNK2, THBS4, OR13C4, WT1, JPH2, SOX14, IMPDH2, LEMD3, FHOD1, DCP2, PTK7, ACSL1, EIF4G2, TP53, MICA, EXOC7, NGFR, IFNGR2, CCNT1, GEMIN4, PKN1, PSMD7, CHGA, GC, C1S, ORAI3, TMIE, PLEK, CACNB2, GLCE, ARHGEF19, ATP5F1E, CLIC2, SFRP4, PCCA, APOB, BMP3, E2F4, OSBPL7, MSH6, ALDH3A2, NLGN1, KIF21A, EPN2, HDAC2, UBE2L6, POLQ, MYO7B, PRKCZ, ULBP2, AURKA, MECP2, UBC, FOLR2, DDOST, ST8SIA2, WNT3A, RAB3A, SATB1, SLC26A8, ALOX15, KCNC1, BLM, SDC4, F2R, NRG1, DACT1, SDC2, PPARA, EHMT1, FSCN1, PREX1, WNT1, WBP11, SKP2, MOB4, MDM2, FOLR1, SRGN, LIN28A, KLC2, EXT2, MAGED1, LHCGR, CPT2, MRPL47, TMOD2, KCNQ1, BECN1, RNGTT, PLXNA4, GPR83, DACH2, SRI, PLVAP, ATP8B3, BOP1, GAS6, GUCA1B, PPP2R5D, VEGFA, RASGRP4, CHMP1A, TAF7L, CRB1, DRD2, EXOG, SLC6A16, PKP1, TLCD3B, IL2RA, GPHA2, SYN1, PRPF40A, MYH6, FBN2, CCL3, NOC2L, FZD1, SNX12, FMN2, KIF22, NOG, P2RX7, NPC1, BCAP31, CEP126, ZNF451, PGAP2, BARD1, SCN2A, MTHFS, GRIP1, NUP42, TNFRSF13C, CDO1, PRKD2, RAB1A, MAPT, SLC17A8, PODXL, KRTAP4-6, INTS12, ARF1, CYP4F3, TPCN1, MAPK3, SPC25, NUP107, B4GALNT1, SCN1B, AP1B1, ACP3, SLC6A1, SLC25A38, PDK4, RPL35A, AREG, HSF1, CDK5R1, HSPA2, NEK3, ADIPOQ, HEXIM1, CDK10, RIN3, RRM2B, ENPP6, FGF18, DUSP1, PRKACB, MED12, PPM1J, PSMD1, CACNA2D4, ACOT4, TERB2, CD55, GPR119, CABYR, RIPK1, GATA5, SERPINB3, SLC35B4, TGFBR2, ASMT, PPT1, IL4R, KRT19, SETD1B, APOA5, KBTBD12, ALDH4A1, GDF2, NAGS, CYP1A1, LLGL1, PARL, GHRHR, SELENOI, BBS7, SPN, TLN1, MYDGF, MRPL43, RBM47, CDH3, SIRT1, KCNH6, SLC34A1, PEX3, SLC24A2, POU2F1, JAM3, PROX1, FKBP4, COL6A5, PRKAG1, PRKCD, HORMAD2, MMP19, MRI1, FRK, IL33R, UBXN4, EPHB2, LAMTOR5, RDH5, TENT4A, SWAP70, CREBBP, IFNA10, IFNA2, RPL19, PRDX4, NPPC, PNPLA3, MAPKAPK2, RTP3, ANGPT4, P4HA3, GRHL1, BIRC2, TNFSF4, ITGB4, NDUFA7, MAP3K20, SLC17A7, ERO1B, PLCB1, TUBGCP6, PIK3CB, ATP13A1, PIK3CG, S100A1, ATG5, GCG, KNSTRN, PSMD3, TPCN2, TRAF1, FBXO7, VAV2, UBE2A, GSTA2, SLC7A1, TRIM31, HNRNPA2B1, SMPDL3A, CCK, AIF1, SERPINA12, ARSB, HMGCS2, TXN, PHIP, PUM1, PTGS2, HRH1, CNR2, RPL7L1, DLG5, ELL, ZC3H12A, RNF11, SPC24, ILK, PINK1, RPLP0, MAP3K13, BIRC6, CD274, CCDC39, GJA1, SMAD7, PCSK4, KCNH2, BCL3, RALGDS, TNNT3, PIK3AP1, SPDEF, THOC3, VDR, FPR3, HAND2, TBX1, KCNJ1, SNRNP40, PLCG1, HMGCR, VPS52, UBA52, SCG2, ANO6, NUF2, NUP88, KDM3A, LEP, KIF6, ACVR2A, HSPA1A, TRDN, ATP2B4, CCNE2, PTPN22, RAB26, PPP3R1, ITGA2, PIP4K2A, PTPRE, LRP5, XRCC1, ABI1, CDC42EP1, DRD5, LIN28B, LGALS9, NACC2, RFWD3, PSMD9, TYW1, TET2, LMAN1, TFAP2B, TNR, PLXNA2, LPL, KRT8, MOS, ZDHHC3, JMJD6, GEN1, ANAPC1, CELF4, SLC47A1, CERS6, GLMN, CCT2, EGFR, NSFL1C, TUB, PDE7B, MAPK1, MFSD12, SULT1E1, PTPRO, EEA1, DRGX, GPAT4, NCK1, GABRQ, LIN7B, PITPNM2, MAMLD1, PTAFR, LAMP2, ST8SIA1, RNF126, POLR2E, STMN2, CHST6, PSMD6, CNOT1, KCTD4, MDH2, TRPC3, TOMM70, IL1B, OR11H4, RGS1, PLS1, CACNA1G, KCNA1, SNCA, TLR2, LRFN3, FRS2, NT5M, LGALS3, CYP1A2, AGO2, FOXN3, THRA, SPHK1, CUL7, BDKRB1, CNGA1, BAK1, IMPDH1, MAST2, CCL14, FGF8, DAZ1, PARP1, NXN, NFE2L2, TLR9, KIF2A, HLA-DRB3, ITCH, RBKS, ARPP21, FGF7, TAF10, GPC4, LCP1, DMC1, COX15, OAS2, CCL21, DLAT, YAP1, EZH2, MEF2C, SRC, LINGO2, AXIN1, PLG, SCYL1, FER, MAP10, MSLN, RP2, NOD2, DHX58, SYT17, COL4A1, DDIT4, ACSS2, TBXT, NETO2, ESPL1, SMDT1, KCNC2, PDCD1, TIMM17B, PPP2R2B, KITLG, FGFR4, CCT7, CARM1, PROS1, PALD1, GNS, COX7A2L, PRKACG, COPB1, GOLGB1, AQP2, STN1, AXL, HIPK2, CXCL12, USP35, TP63, ZP3, TMEM131L, TSPAN8, TBX20, TREM1, UMPS, PPP1R1A, GPER1, PLEKHA8, SLC28A3, TMPRSS6, GTF2E1, STX12, BMP15, ACTN3, ONECUT2, IRF1, HES1, MBD3, RHAG, HLCS, TNKS2, MAPK14, TPM1, PRKN, PDGFRB, SEMA4C, CBX5, MAPK8IP1, ACADM, WDR5, NDUFS3, BBS2, LINGO3, MFN1, TREX2, TRIM39, CACTIN, SYDE2, CEP250, IL18, GLUL, RELA, FOXA2, KLKB1, TBP, CNTN1, PDIA3, PSMA1, CD2AP, PTF1A, TFDP2, PIK3R3, RPGRIP1L, SLC18A2, NUMB, ARV1, BLOC1S2, KCNQ5, EYA3, SLC9A1, CHST11, CDK1, LAMC3, SENP1, PCBP1, QTRT2, VAMP7, CAMK2B, TARBP2, ETV2, RAF1, ACTN2, MICB, WNT5A, SEC61A1, OXSM, CCNL2, MLST8, RFX4, GNAI1, APOBEC3H, FBXW8, GATA4, MEN1, AHCTF1, OGT, LOXHD1, RAB11FIP5, TIPARP, NEK6, SLCO1B3, PLRG1, GALR3, PDE9A, CD8A, APP, PNPLA7, VGF, PFN1, NR1I3, ADAMTS12, PALB2, ANK3, AKAP1, BCAP29, PYGL, MAGEE1, BMF, MDM4, RPS27A, SMAD3, MYO1E, PRKAB2, MAK, CCL1, OXT, RBPJ, DRC1, CALM1, STK11, UTP6, UNC13B, GNGT1, SYT9, ADRB2, MRS2, RPL27, F2, PTPN2, PIK3R6, TEX12, CCNA1, CDKN2A, CUZD1, H2BC17, SLC38A6, TUBA1A, ASL, TSPAN10, JAG1, CNOT6, LILRB1, SPTAN1, CYLD, ISL2, EIF3B, ARL2, FBXO5, RGS2, SEMA7A, PPP1R9B, LSM5, SQLE, SEC16B, HLA-DRA, SRSF5, TMEM231, PSMB5, GSN, PARD6B, RC3H1, IL17RC, ACAT1, ADORA2B, PLA2G2D, P3H4, RPL32, BCL11B, BNC2, DEFB106A, GALR1, CD28, NAGLU, ADAMTS13, RNF121, TAF13, JUN, KAT2B, EP300, DYNC1H1, INHBB, DDX25, SLC17A6, THG1L, FOXO4, HSF4, RP1L1, EZR, PYDC1, GLRA3, CBL, PDGFB, CTNNA2, TAC1, B3GNT2, VRK1, KIF25, PSPC1, SMARCA4, ITGA7, DCN, KCNN4, COL6A2, ADA, CTNNB1, DEGS2, TADA2A, PAK1, PHKG1, GTF2A2, NPR1, ELOVL2, DBNL, SLC8A1, NF1, CLCF1, CASP5, ING5, USP9X, BABAM2, MAP1LC3C, NEUROG3, STAP2, SORBS2, IL20RB, RHO, HTT, ANXA5, NF2, PRKDC, TGM1, EIF3A, SIVA1, SLC7A2, HES5, UGT1A9, ADGRB1, SULT2A1, CALM3, SLC39A10, GAL, FGF21, CX3CL1, ZMYND8, IFNG, ABCC4, NR1H2, PTGDS, MPP7, DNM1, NEXN, CCM2L, STAT1, AKR1E2, SNW1, CACNA1S, PDZD11, SIGLEC15, SLC9A6, NDUFS6, NOD1, PLA2G2A, GPC3, ACTR1A, CAPN5, TBCE, PIGP, CCT8, ADAM17, H3C4, TRAPPC3, SYTL3, ATG3, RPL41, AKAP5, SUSD4, VPS16, CACNG5, RAB6C, STXBP2, VTCN1, OSR1, SNAP29, HLA-B, C4B, PSMB7, IL12A, LTF, EDN1, MYC, EXOC3, NUP35, F3, SCAF8, AKT2, POR, E2F1, KCNH5, FGF10, RPP38, TSPO, ADCY3, TRIM36, GCK, DDX5, PTEN, TOM1L2, FCHO1, MAP3K7CL, NPAS2, TAOK1, CHAMP1, SYCE1L, PPARD, MAP2K6, DNAAF5, CYB5A, CORO1A, CHD3, SUPT5H, SGPL1, FGR, ACP5, PHF13, GSK3B, PLCB2, TSC1, PNPLA5, CEP76, AIFM2, IFITM1, TNFSF13, PDHX, ATG7, LPIN3, TRMT10C, RDX, PGD, RPL17, PAFAH1B1, C2, RLIM, PDE3A, HSPA6, RGS5, MAP3K9, CD14, OXTR, YARS2, RFLNA, FCER2, ATP2B1, EOMES, LIMK2, SERPINF1, RASL10B, TRAP1, ASZ1, NAT2, ACIN1, KLC3, HSPA5, APEX1, NCALD, POLR2D, DGKK, CCNE1, DSP, DNM2, MCC, POLA2, XDH, GATA1, ATP6V1C1, WASL, DTX1, POLR3C, RAB3C, VIP, POLR2F, DNMT3B, SPI1, PTPN11, ID2, CSTA, ASH1L, WNT10B, PABPC1, NDFIP1, EGR2, USP40, NOTCH1, RPS6KA1, AGFG1, SNAP47, PLCB3, ZNF384, RAB20, SLC23A1, CSF1, BRCA1, SYT16, HRG, TSG101, VANGL2, MMUT, SLC38A9, ACYP1, ATP8B4, APOBEC3G, FZD5, PSMD4, UBQLN1, TUBB4A, ACVR2B, CDH1, EPHB1, MANBA, CCL24, IL4, SLC25A1, CRLF1, BAD, PIK3R1, GJC2, RPS14, KIF21B, SDC3, SRF, MRPS12, RBMX, HTR2C, CCNO, SCP2, C5AR2, MUC20, DR1, SNAI2, CHMP4B, FNBP1L, POLR3D, LIMA1, APBB1IP, NEDD9, CLEC4G, FAM153A, CRISP1, NR2E1, P2RX1, STAT3, LRRC7, DCLRE1B, CALR, PTK2B, GRIN1, PRKX, AMIGO1, STOML2, LIG4, SMAD4, WNT9B, PPM1A, GFRAL, CTSC, LGR5, NNMT, SKAP2, PIK3CA, TDG, PAX1, OR4B1, RHOB, TGFBI, PPP1CB, CLDN3, ACTC1, PSMB9, RUBCN, ZFPM2, ZNF148, KCNN1, NLRC3, MYO1C, UMOD, ATP6V1E1, PGAM2, HNF1B, KLHL17, WDR82, PANX1, HMGA1, FFAR4, KAT8, LAT, POLR1G, ARL15, TOMM34, PKP2, TRIM5, SMC5, TSPYL2, CD36, CD9, KCNIP3, HDAC7, BBC3, EXOC4, ADAMTSL2, NPFF, TMEM59, ABCB4, RSPO2, CYCS, LYN, LAMB1, SIRT2, SVIL, CDC5L, E2F7, DRD3, ZNHIT1, GLRX2, SSTR5, AMOT, MAML3, VCPIP1, LEPR, CYP1B1, HEY1, ATP6V0A1, NCK2, PTH, TBXA2R, IGF1, GOLGA4, AGTR2, NCKAP5L, SIX1, POLR3A, ZCCHC14, CELF3, RAB1B, HTRA2, ANO5, ITPR2, ACACB, TTBK2, GSTA4, LRR1, CLOCK, MAP2K2, TSKS, NUP155, SLC6A7, PEX2, CPZ, ENTPD5, RTN4, LEF1, H2BC9, UNC13A, FAH, MUL1, TFE3, SGO1, H2AC15, MBD1, KIAA0586, MRPL53, GLRB, DNAH2, H4C1, FLNA, ERBIN, KLHL10, TOM1, DAPK1, ZRANB3, SLC25A23, NNAT, BAG4, PSMD5, ZNF488, MPHOSPH8, FGFR1, ATP5MF, SOX9, EIF3I, MYBL2, BMPR1B, SLBP, TULP1, CHMP4C, ELANE, NME1, POLR2J, TENM2, UQCRH, CYP7B1, GXYLT1, SLC35H1, SYNGR4, TIMM8B, VASH1, GM2A, CDH2, XCL1, ASIP, NAPSA, SLC7A13, GORASP1, KERA, LHX1, EXTL1, CCR2, FKBP10, PODN, NUP93, ARHGAP6, ADGRV1, FXN, XPO5, ZNF205, BIRC5, ARRB1, TGFB1, PPP1R3D, TICAM1, OSER1, FYN, PPID, MAP2K1, NR1H4, CAT, KDELR1, SLC25A17, GRK2, TBXAS1, COX8C, RANBP2, GIPR, PBK, VAMP8, SMAD2, DLGAP5, NFKB1, AICDA, SLC43A1, SF3B5, HLA-DPA1, ERCC6L, COL5A1, GCN1, CARD11, TMEM216, MCMBP, TIAM1, EDN3, SLC25A24, TRIM22, GOT1L1, PSEN2, PCSK9, KCNJ12, BMP5, XRCC5, ERCC3, CKAP5, COLGALT1, SNX33, XK, CDKN2AIP, PAX6, RPL36A, DYRK2, GJA5, APLF, CUBN, RPS4Y1, APC, KDR, OR7G1, CARNS1, SLC2A13, SPOCK1, ATP5F1D, ASCL1, KIF14, APOD, LIMK1, MAP6, RPS6KA2, SMAD9, SACM1L, SIRPG, TP53INP2, SLC1A5, TCP10L, EIF2AK2, CCM2, STK16, OR10A2, SEMA6D, ALS2CL, RYR3, BUB1B, PF4V1, SLC37A3, BRCC3, NEK5, OR4F21, KIT, FCRL5, ARHGEF11, CNGA4, TESC, RNF31, STXBP1, SLC12A6, PIWIL2, CTSH, KDM1A, MYCN, PCDHB5, GAA, AP1S2, ATP6AP1, APOBEC3F, CCNH, PLEKHG4B, NCOR1, OR52R1, CDY1, AQP3, PRR5, PRKCB, NDUFA11, HNF4A, PREB, RPL21, E4F1, FGF23, ZMAT2, BCL2, GOLGA8A, MAP2, CEL, ANKRD17, IGFBP1, MICALL1, SARDH, SNCG, MARCO, EDAR, INSM1, NTS, MED1, PARP10, CD4, TNC, GUCA1C, PARD6A, S100A6, RAPGEF2, HLA-C, ESCO2, ADAMTS20, TLE5, PCDH9, GPSM2, ASCL2, WDPCP, ANXA13, CCL4L2, ATP1A1, ITGB1BP1, CAV1, IFNA8, KPNA1, F8, AHSG, STK25, RIPK2, WDR83, HPGD, RGR, PSMD2, GAS2L1, ABCG5, ATP6V1A, COPS7B, PPP3CC, PFKFB2, P4HB, GFI1B, ATP2B2, CPE, MGAT5, FN1, RNF6, RACK1, IGLL1, GAL3ST1, ZNF277, HAAO, NSD2, SPATA6, RPL38, GRIN3A, TPR, FZD7, SETMAR, CTU2, PIAS4, TNFRSF21, PALM, LILRB4, BRCA2, SLC12A5, AP1M2, HMOX1, CCND2, EPYC, HTR2B, SSH1, RPS8, MRPS26, FTSJ1, ADM, HIF1A, TRIM23, RNF222, DAGLB, DCK, SRSF6, TERF1, SPESP1, A2M, EPS15, RALB, RAMP2, MIP, IFIT5, SMURF1, SFRP2, DSEL, CDKL5, NCBP1, DACT2, HIPK1, TIMP2, ARIH2, PSMA4, UCHL5, WNT7A, SHH, VPS9D1, UBE2M, ADCY10, ADAR, WDR93, TUT1, HSPA1B, NKX3-2, CIB1, FOXC1, NDUFAB1, HNRNPF, ZDHHC13, PTTG1, KLHL30, TRIM13, DOCK2, TBC1D10C, MYL11, AIRE, CSNK2A1, SLC25A31, AXIN2, LBP, RAB12, TSPY4, GALR2, DMRT3, RAB22A, NMRK2, ACLY, GNG10, EXOSC9, RAD1, GLS2, TRAFD1, HMGA2, HPN, SIPA1L3, F2RL2, NSMCE2, AMER2, BRPF3, KIF18A, DENND1A, CALY, GUSB, STK17A, NME9, OVOL2, SEC24D, TRIM6, CD276, MTOR, OR8B8, PDLIM3, LPAR1, CD160, ERBB2, LONP1, CTPS2, S100A8, NEFL, PROK2, DGKI, ALOX12, CUL4B, LSM4, PBX1, AK8, HDC, ABCA12, AP2M1, R3HDML, ELOC, INPP5E, PPP3CB, SLC38A3, KCNA10, BRSK2, PAWR, TYW5, HMMR, CHID1, BAP1, STBD1, TNFRSF6B, TRPV6, GNA15, MESP1, VHL, ITGA6, UPF1, CDKN2D, TBC1D32, CDH24, CLASP1, CEP57, ANAPC11, IFNA4, ACVR1, TNFAIP3, PLOD2, CDC42, MEFV, NPTN, B4GALNT2, AVP, ATP6V1F, MT3, VPS4B, SYNJ2BP, CD34, CLNS1A, CSE1L, HLA-F, FLRT1, UVRAG, MAPK8IP2, RUNX1T1, AACS, RIPK3, TDRD9, NONO, CACNA2D1, BOK, ABR, ESPN, ROCK1, DLG4, PPARG, DYSF, ADSL, SUPT3H, VNN1, COX6C, TAF9, C3AR1, EYA1, CA1, IL1RN, GCM2, DBF4, EIF4E, MYL9, OSR2, RAP1B, POU1F1, NGF, UBQLN4, EHD1, SEMA5A, PCYT1B, SAA1, CHTF18, CYBA, NCS1, VAV3, PSMC1, FTMT, FZD3, PTTG2, ALMS1, TBL1Y, RPL29, INSIG1, MAOB, RPL36AL, OAS3, ARSA, COPB2, VPS41, TFRC, NEDD4L, ADAMTS2, MTHFD1L, CRABP2, SMAGP, SEMA3A, PPP1R11, YY1, ATP5PB, VAX1, ITGA1, GNG12, IFT140, UBB, DEFB103A, CR1, RPL28, CHD4, GBF1, HIP1R, C1QC, CTSB, TRIB1, IL7R, CHUK, FNIP1, RC3H2, PIGQ, FMO2, MMD, ANKH, MLXIPL, MCRS1, CDON, SKI, COX7B2, ATP6V0B, OPRM1, EPHA2, E2F3, KCNJ2, RBM4B, PPARGC1A, H2BC21, FGA, CDC37L1, GAB1, SREBF1, YWHAE, GAPDH, PCNA, NDUFB5, FASLG, MYH7, C1QBP, APOC3, FOXO1, IQGAP2, P2RY11, MTMR2, GNB1, GPLD1, KRAS, ANAPC10, SPTBN2, SHISA9, MYH10, HDAC10, ARHGAP4, IQSEC3, RPL10A, PFKM, SYK, CACNG2, ALCAM, SOCS2, CPSF2, NFKBIE, ATP6V0D1, MST1R, PTPN1, TRRAP, CACUL1, MGMT, UBE2B, EBP, IL15, NEUROG1, SNRPD3, RGS14, MAG, PTX3, TAF4, AMER1, KIF1B, ZNF385A, H4C2, PRKCE, CD80, TSPY1, TSPAN12, AP1G1, ST8SIA4, MRAP, IRF4, NOCT, ITGB1, HAVCR2, SYT3, ACD, SGK1, SLC5A5, H3C10, PDE1B, HLX, HTR1F, RNASEL, CDK5, CADM4, MICAL1, SRSF3, HSD17B1, FGF17, TCF7L2, MPC1, DAXX, OR51E1, SRD5A1, LCE2C, XRCC6, DDIT3, PPP2R1A, POLR2K, METTL15, ACKR1, STAT2, CYTL1, GREM1, ADRA2B, TCIRG1, KLK5, YWHAH, BMP2, HK3, HLA-DQA2, ERP29, FOXL2, EPHB3, ENO2, UGP2, FOXB1, KIF3B, RPA3, FKBP1B, NOS1, FOXN1, CDC37, CHRNB2, PLK2, PARK7, CHRNB1, RAB13, SAFB, SESN2, HAMP, USP6NL, SLA2, CAMK2D, IFNA5, RPS3, CHMP4A, ACTR1B, STK24, PSAP, TOP1, CNOT8, ZNHIT6, CACNG3, H4C5, PCDHGB6
Column: pone.0200003.s006.txt--G6PC2

Paper: PMC6049916 (part 16 of 145)
